Paper: PMC5309699
Gene lists read by software from the paper's tables and supplementary files (Rummagene). Names were converted to human gene symbols, whatever the organism studied; row order is not kept.

Column: ncomms13834.nxml--Gene_name
Caption: scores between A and D (‘A' having the highest confidence of binding) are found (**Table 1**)  ARMC5-binding proteins identified by Y2H assayDAPK1ARMC5STK24TTF1POLR2ACUL3CDCA7LC10orf46 (CACUL1)E2F2FAM65BFLJ20105 (PICH)HUWE1KIF11PCBP1RPN2TCF12ZBTB40
Genes (15): CDCA7L, RPN2, KIF11, HUWE1, RIPOR2, E2F2, ZBTB40, PCBP1, TCF12, ARMC5, CUL3, POLR2A, STK24, TTF1, DAPK1
